Paper: PMC11279623
Source: Rummagene, which extracts columns of genes from supplementary tables. Genes are given as human symbols even where the study used another organism, and not in the table's order.

Column: nutrients-16-02276.nxml-Table_2-Targets
Genes (8): STAT3, MMP2, IFNG, TP53, EGFR, RELA, APP, MMP9
